Source: Rummagene, which extracts columns of genes from supplementary tables. Genes are given as human symbols even where the study used another organism, and not in the table's order.

Genes (5): BTLA CD28 ICOSLG CD86 CD80
Column: BMRI2022-5119411.nxml--Gene_lists
Caption: cell activation, proliferation, B cell activation, and immune response-regulating cell surface receptor signaling pathways (**Table 1**)  The GO analysis of VCTN1-related genesIL4/IL6B7RP1BTLACD28CTLA4CD80CD86ICOSLPDCD1LG2

Paper: PMC9237709
